Paper: PMC11688194
Gene lists read by software from the paper's tables and supplementary files (Rummagene). Names were converted to human gene symbols, whatever the organism studied; row order is not kept.

Column: Table1.xlsx-Table_S13-Table_S13
Genes (989): A1BG, AAMDC, AARSD1, ABHD14B, ABL1, ABO, ABRAXAS2, ACAA1, ACADSB, ACOT13, ACOX1, ACP6, ACTA2, ACY1, ACYP1, ADA, ADAM15, ADAM8, ADAMTS1, ADAMTS13, ADAMTS15, ADAMTS16, ADAMTSL5, ADGRE1, ADM, AHCY, AHNAK2, AHSA1, AIF1, AIFM1, AK1, AK2, AKAP12, AKR1B1, AKT1S1, AKT3, ALCAM, ALDH1A1, AMIGO2, AMOTL2, ANG, ANGPT1, ANGPTL2, ANK2, ANKMY2, ANKRD54, ANPEP, ANXA11, ANXA3, ANXA4, AP1G2, APBB1IP, APEX1, APLP1, APOA2, APOM, APPL2, APRT, ARB2A, ARG1, ARHGAP1, ARHGAP45, ARHGEF1, ARHGEF10, ARHGEF12, ARSB, ASAH1, ASAH2, ATG16L1, ATG4A, ATOX1, ATP5IF1, ATP6V1F, ATP6V1G1, ATXN10, ATXN2, ATXN3, AXIN1, B4GALT1, BACC1, BAG4, BAG6, BAIAP2, BANK1, BAX, BCAM, BCL2, BCL2L1, BCL2L11, BCL2L15, BCR, BDNF, BECN1, BID, BIN2, BLMH, BLOC1S2, BMP10, BNIP2, BRAP, BRD2, BRK1, BTC, BTN1A1, BTN3A2, C1QTNF1, C1orf116, C2CD2L, C2orf69, C3, C8B, C9, CA1, CA13, CACNB3, CACYBP, CALCOCO1, CALCOCO2, CAMKK1, CAMSAP1, CANT1, CAPG, CARHSP1, CASP1, CASP2, CASP3, CASP7, CASP8, CBLIF, CBLN4, CC2D1A, CCL11, CCL13, CCL17, CCL22, CCL26, CCL28, CCL5, CCL8, CCN2, CCS, CD14, CD160, CD164, CD177, CD226, CD244, CD274, CD2AP, CD300E, CD38, CD40, CD40LG, CD46, CD48, CD55, CD6, CD63, CD69, CD70, CD74, CD84, CD8A, CD99, CD99L2, CDC27, CDC37, CDC42BPB, CDH3, CDHR5, CDKN1A, CDKN2D, CDNF, CEACAM8, CEBPB, CEND1, CEP164, CEP170, CES2, CFHR2, CFI, CGA, CHAC2, CHAD, CHEK2, CHLSN, CHMP1A, CHMP6, CHRDL2, CIAPIN1, CILP, CLC, CLEC1B, CLEC4A, CLEC4D, CLEC5A, CLEC6A, CLIP2, CLPP, CMC1, CMIP, CNDP1, CNP, CNPY2, CNPY4, CNST, CNTN1, CNTN3, COCH, COL15A1, COL24A1, COMMD1, COMMD9, COMP, COMT, COPB2, COQ7, CORO1A, COX5B, CPA2, CPPED1, CPXM1, CR1, CRACR2A, CRADD, CRELD2, CRHBP, CRIPTO, CRISP3, CRKL, CRLF1, CRTAC1, CRYBB1, CRYGD, CRYM, CRYZL1, CSDE1, CSF2RA, CSF2RB, CSF3, CSNK1D, CST1, CSTB, CTRC, CTSB, CTSC, CTSE, CTSS, CWC15, CXCL10, CXCL14, CXCL3, CXCL5, CXCL8, CXCL9, DAB2, DAG1, DAPP1, DBI, DBN1, DBNL, DCBLD2, DCTD, DCTN1, DCTN2, DCTPP1, DDA1, DDAH1, DDHD2, DDT, DDX53, DECR1, DFFA, DGKA, DIABLO, DKK1, DLG4, DLK1, DLL4, DMD, DNAJA2, DNAJB1, DNAJB6, DNAJC6, DNAJC9, DNM3, DNMBP, DNPEP, DNPH1, DOK1, DOK2, DPEP1, DPEP2, DPP7, DPY30, DRG2, DSCAM, DTD1, DTNB, DTX2, DTYMK, DUOX2, DUT, DXO, DYNC1H1, DYNLT1, EBAG9, ECI2, ECM1, EDAR, EDF1, EFNB2, EGF, EGFL7, EGLN1, EHBP1, EHD3, EIF2AK2, EIF2S2, EIF4B, EIF4EBP1, EIF4G1, ELAC1, ELOA, ENAH, ENG, ENO1, ENO2, ENTPD2, ENTPD6, EPB41L5, EPHA10, EPHA4, EPHX2, EPS8L2, ERBIN, ESAM, ESPL1, ESYT2, EVI5, EZR, F11R, F2R, F7, FABP1, FABP2, FABP5, FABP9, FADD, FAM13A, FAM3D, FAS, FCAMR, FCAR, FCN1, FCN2, FCRL5, FEN1, FGD3, FGF5, FGFBP1, FGFBP2, FGR, FHIT, FIS1, FKBP1B, FKBP4, FKBP5, FKBPL, FLI1, FLT3LG, FN1, FOSB, FOXJ3, FOXO1, FOXO3, FRMD4B, FST, FUCA1, FUS, FUT8, FXN, FXYD5, FYB1, GALNT10, GAPDH, GASK1A, GBP2, GCC1, GCG, GCNT1, GDF2, GFAP, GFER, GGACT, GIPC2, GIPC3, GLA, GLO1, GLOD4, GLRX, GLRX5, GMPR, GMPR2, GNLY, GOLGA3, GOPC, GP6, GPC5, GPI, GRAP2, GRHPR, GRN, GSTT2B, GTPBP2, GYS1, GZMA, GZMB, GZMH, HBEGF, HCLS1, HDGF, HDGFL2, HEXIM1, HGF, HGFAC, HGS, HHEX, HK2, HMBS, HMGCL, HMMR, HMOX1, HMOX2, HNMT, HNRNPK, HNRNPUL1, HPCAL1, HPSE, HSD17B3, HSPA1A, HSPB1, HTRA2, HYAL1, ICA1, ICAM1, ICAM3, IDS, IDUA, IFIT3, IFNGR1, IFNL1, IGBP1, IGF2R, IGFBP1, IGHMBP2, IKBKG, IL15, IL17A, IL17D, IL18, IL18RAP, IL1B, IL1R2, IL1RN, IL32, IL6ST, IL7, ILKAP, IMPA1, IMPACT, ING1, INPP1, INPP5D, INPPL1, INSL4, IPCEF1, IRAK1, IRAK4, IST1, ITGA5, ITGAL, ITGAM, ITGB1, ITGB1BP2, ITGB2, ITGB6, ITGBL1, ITM2A, ITPA, IVD, KAZN, KCTD5, KDR, KEL, KIAA2013, KIFBP, KIR3DL1, KIT, KLK13, KLRK1, KYAT1, KYNU, L1CAM, LACTB2, LAIR1, LAMA4, LAMP1, LAMP2, LAP3, LARP1, LAT, LAT2, LATS1, LBR, LCN2, LDLRAP1, LECT2, LGALS1, LGALS3, LGALS4, LGALS8, LGALS9, LHPP, LILRB1, LILRB4, LMNB1, LPP, LRIG3, LRRC59, LRRFIP1, LRTM2, LSM1, LSP1, LTBP2, LY9, LYN, LYVE1, LYZL2, LZTFL1, MAG, MANF, MAP2K1, MAP2K6, MAP4K5, MARCO, MARS1, MASP1, MATN2, MAVS, MAX, MCAM, MCFD2, MDH1, MED18, MESD, METAP1D, METAP2, MFAP4, MFGE8, MGLL, MGMT, MIF, MILR1, MINDY1, MINK1, MITD1, MMP1, MMP12, MMP7, MMP8, MMP9, MN1, MNDA, MOCS2, MORC3, MPHOSPH8, MPI, MPIG6B, MPRIP, MRC1, MRI1, MSR1, MSRA, MTHFSD, MTPN, MTSS1, MTSS2, MTUS1, MVK, MYO9B, NAA10, NAA80, NAAA, NACC1, NADK, NAGK, NAMPT, NAPRT, NBN, NCF2, NCK2, NDRG1, NDUFB7, NDUFS6, NECAP2, NECTIN1, NEDD4L, NEDD9, NEK7, NEXN, NFATC1, NFATC3, NFE2, NFKB1, NFKBIE, NFU1, NFX1, NHERF1, NHLRC3, NIT2, NMI, NMNAT1, NMT1, NPL, NPM1, NPPB, NRGN, NRP1, NSFL1C, NT5C3A, NTF3, NTF4, NUB1, NUDC, NUDT15, NUDT16, NUDT5, NUMB, NXPH1, NXPH3, OGA, OGFR, OLR1, OPHN1, OPLAH, OSM, OSMR, OTOA, OTUD7B, PACS2, PADI4, PAEP, PAFAH2, PAG1, PAIP2B, PAK4, PARK7, PARP1, PBLD, PCBP2, PCSK7, PDAP1, PDCD1, PDCD5, PDCD6, PDE5A, PDGFA, PDLIM5, PDLIM7, PDP1, PDRG1, PEBP1, PER3, PF4, PFKFB2, PGF, PGLYRP1, PHACTR2, PHLDB1, PHYKPL, PIBF1, PIK3AP1, PIKFYVE, PINLYP, PKLR, PKN3, PLA2G15, PLA2G4A, PLA2G7, PLAUR, PLCB2, PLEKHO1, PLIN3, PLPBP, PLSCR3, PLXNB2, PLXNB3, PMM2, PMS1, PMVK, POLR2F, PON3, POSTN, PPBP, PPCDC, PPIB, PPME1, PPP1CC, PPP1R12A, PPP1R14A, PPP1R14D, PPP1R2, PPP1R9B, PQBP1, PRC1, PRDX1, PRDX5, PRDX6, PRKAB1, PRKAR2A, PRKD2, PRKRA, PRR4, PRTFDC1, PRTN3, PRUNE2, PSIP1, PSMD9, PSME1, PSME2, PSMG3, PSTPIP2, PTEN, PTK7, PTN, PTPN1, PTPN6, PTRHD1, PTS, PVALB, PVR, PXDNL, QDPR, QPCT, QSOX1, RAB11FIP3, RAB33A, RAB37, RAB39B, RABEP1, RABGAP1L, RAD23B, RASSF2, RBKS, RBM17, RBPMS2, RCC1, REG3G, REN, RETN, RGS10, RHOC, RIGI, RILP, RILPL2, RLN1, RNF41, RNF43, ROBO1, RP2, RRAS, RRM2, RRM2B, RSPO1, RSPO3, RWDD1, S100A11, S100A12, S100A13, S100A4, S100P, SAFB2, SAMD9L, SCAMP3, SCARB1, SCARB2, SCARF1, SCARF2, SCLY, SCPEP1, SCRIB, SCRN1, SDC1, SDCCAG8, SELP, SEMA3F, SEMA4C, SEMA4D, SEMA7A, SEPTIN9, SERPINA5, SERPINB1, SERPINB6, SERPINB8, SERPINB9, SERPINE1, SERPINF1, SETMAR, SF3B4, SFRP1, SH2B3, SH2D1A, SH3BP1, SH3GLB2, SHC1, SHD, SHMT1, SIAE, SIGLEC7, SIRPB1, SIRT2, SKAP2, SLA2, SLAMF6, SLAMF8, SLC13A1, SLC16A1, SLC27A4, SLC39A14, SLMAP, SMAD2, SMPD1, SMTN, SNAP23, SNAP25, SNAP29, SNAPIN, SNX15, SNX5, SNX9, SOD1, SORD, SORT1, SPAG1, SPARC, SPARCL1, SPART, SPINK5, SPINT2, SPP1, SPRY2, SRC, SRP14, SSC5D, SSNA1, STAMBP, STAT2, STAT5B, STIP1, STK11, STK24, STK4, STOML2, STX16, STX4, STX6, STX8, SUGT1, SULT1A1, SUMF1, SUOX, SUSD1, SUSD2, SYAP1, SYNGAP1, TAB2, TACC3, TARBP2, TARM1, TAX1BP1, TBC1D17, TBC1D23, TBC1D5, TBCA, TBCB, TBCC, TBL1X, TCL1A, TDRKH, TFPI, TGFA, TGFB1, TGM2, TGOLN2, THOP1, THPO, THTPA, TIA1, TIGAR, TIGIT, TIMP1, TINAGL1, TJAP1, TMED8, TMEM106A, TMEM132A, TMPRSS11D, TMSB10, TNFAIP2, TNFAIP8, TNFRSF13C, TNFRSF14, TNFRSF1A, TNFRSF8, TNFSF10, TNFSF12, TNFSF13, TNFSF14, TNFSF9, TNIP1, TNXB, TOMM20, TOP2B, TOR1AIP1, TP53, TPD52L2, TPMT, TPPP3, TRAF2, TREML1, TREML2, TRIAP1, TRIM21, TRIM24, TRIM25, TRIM58, TXLNA, TXN, TXNDC9, TXNRD1, TYMP, TYRO3, UBAC1, UBE2L6, UBXN1, UFD1, UROD, USO1, USP25, USP8, UXS1, VAMP8, VAV3, VCAM1, VCAN, VEGFA, VEGFC, VNN1, VNN2, VPS37A, VPS4B, VPS53, VSIG10, VSIG10L, VSIR, VSTM1, VTA1, VTI1A, VWF, WARS1, WASF1, WASF3, WDR46, WFDC1, WFIKKN1, WNT9A, WWP2, XG, XIAP, YAP1, YARS1, YES1, YOD1, YTHDF3, YWHAQ, ZBTB16, ZBTB17, ZFYVE19

Column: Table1.xlsx-TableS14-TableS14
Genes (184): ABO, ABRAXAS2, ACAN, ACOT13, ACTA2, ACTN2, ADAMTS1, ADAMTSL5, ADGRD1, AGXT, AKR1B1, AMOTL2, AMPD3, APBB1IP, APOA2, APOH, APOL1, APPL2, ARG1, ATP6V1F, BAG6, BCAM, BID, BMP10, BTN1A1, C1QTNF1, C2orf69, CALB2, CALCOCO1, CAPG, CCL22, CD38, CD93, CDC27, CDC42BPB, CDH6, CDNF, CEACAM21, CEP170, CFI, CHAC2, CHCHD6, CHLSN, CHMP1A, CILP, CMIP, CRIP2, CRYM, CSDE1, CTSC, CTSE, CWC15, DAPP1, DCTN1, DCTN2, DDHD2, DDX53, DGKA, DLK1, DNPEP, DPEP2, DYNLT1, EGFL7, EIF2S2, ESYT2, EVI5, FAM171B, FGF5, FN1, FOLR1, FUCA1, FUT8, FXYD5, GALNT2, GALNT7, GDF2, GFAP, GLO1, GNAS, GOPC, GPC5, GRAP2, GTPBP2, GZMB, HMGCL, HMMR, HSPA2, IGHMBP2, IKBKG, IL17A, IL17D, INPP5D, ISM2, ITGA6, ITPA, KAZN, KCTD5, KIAA2013, KITLG, KLK13, LECT2, LGALS3BP, LPP, LRRC59, LRRFIP1, MASP1, MFAP4, MMP1, MORC3, MPO, MUC16, NCF2, NDUFB7, NFATC1, NFE2, NFX1, NMI, NMNAT1, NPM1, NRCAM, NT5E, NTRK2, NUDT15, OGFR, PAEP, PAIP2B, PAMR1, PCDH1, PLEKHO1, PMM2, PPP3R1, PRDX1, PRDX5, PRDX6, PRKD2, PRND, PSMD5, PTTG1, PXDNL, PXN, RAB10, RASSF2, RIGI, RSPO3, RTN4R, S100P, SAFB2, SCARF2, SCGB3A2, SCRN1, SDCCAG8, SEMA4C, SERPINF1, SF3B4, SHC1, SKAP2, SMAD2, SNAPIN, SNRPB2, STAT5B, STOML2, TARM1, TAX1BP1, TCL1A, TGM2, THBS4, TIGIT, TINAGL1, TLR1, TNIP1, TOMM20, TOP2B, TRAF2, TRIM24, TRIM25, TXLNA, VSIG10, VWF, WARS1, WASF1, XIAP, YES1, ZBTB16, ZP3
